Paper: PMC10574982
Source: Rummagene, which extracts columns of genes from supplementary tables. Genes are given as human symbols even where the study used another organism, and not in the table's order.

Column: sensors-23-08084.nxml--Unnamed_0
Caption: assess how fast the absorption drops for increasing separation. The results are shown in **Table 5**  Exposure of the body during WPT for 10 configurations C1–C10 and an input power of 1 WC1C2C3C4C5C6C7C8C9C10STD DEVAVG
Genes (8): C2, C7, C3, C5, C6, C12orf57, C9, C4A
